Paper: PMC12520546
Gene lists read by software from the paper's tables and supplementary files (Rummagene). Names were converted to human gene symbols, whatever the organism studied; row order is not kept.

Column: ADVS-12-e06600-s002.xlsx-Sheet1-Table_S5_Antibodies_used_in_this_study
Genes (36): ATR BRCA1 CBX5 CCDC88C CCNA1 CCNB2 CCNH CDK5RAP2 CHD1 DDX5 DMC1 EP400 EWSR1 FMR1 GAPDH HORMAD1 IGF2BP3 MDC1 MLH1 MRE11 RAD50 RAD51 RPA2 RPL13 RPS3 RRS1 SAXO6 SPATA22 SYCP1 SYCP3 TOPBP1 YTHDC1 YTHDC2 YTHDF1 YTHDF2 YTHDF3
